Paper: PMC11191174
Source: Rummagene, which extracts columns of genes from supplementary tables. Genes are given as human symbols even where the study used another organism, and not in the table's order.

Column: 12967_2024_5391_MOESM2_ESM.xlsx-Sheet1-CD8_Tex
Genes (9): CXCL13 GZMB HAVCR2 IFNG ITGAE LAYN PDCD1 TNFRSF9 TOX

Column: 12967_2024_5391_MOESM2_ESM.xlsx-Sheet1-GZMK_Tex
Genes (28): CCL3 CCL3L3 CCL4 CCL5 CCR5 CD27 CD74 CTLA4 CXCL13 CXCR6 DUSP4 EOMES GZMA GZMK HAVCR2 HLA-DQA1 HLA-DRB1 IFNG LYST NAMPT PDCD1 PRDM1 TNFRSF9 TNFSF4 TOX TRPS1 TSC22D1 VCAM1

Column: 12967_2024_5391_MOESM2_ESM.xlsx-Sheet1-Terminal_Tex
Genes (29): CCL3 CD70 CD74 CSF1 CTLA4 CXCL13 CXCR6 DUSP4 ENTPD1 ETV1 FAM3C FASLG GEM GZMB HAVCR2 IFNG IL2RA IL2RB IL2RG LAYN NAMPT RBPJ TIGIT TNFRSF18 TNFRSF9 TNFSF4 TOX TOX2 ZBED2

Column: 12967_2024_5391_MOESM2_ESM.xlsx-Sheet1-Oxidative_phosphorylation_OXPHOS_-_Tex
Genes (16): ACP5 CCL3 CSF1 CTLA4 CXCL13 ENTPD1 ETV1 FAM3C HAVCR2 KIR2DL4 LAYN PHLDA1 PRDM1 TIGIT TNFRSF18 TNFRSF9

Column: 12967_2024_5391_MOESM2_ESM.xlsx-Sheet1-TCF7_Tex
Genes (23): BATF BTLA CCR4 CCR7 CD200 CD40LG CPM CXCL13 EBI3 GNG4 IFNAR2 IGFBP4 IGFL2 IL6R LHFPL6 NMB NR3C1 SESN3 TCF7 TNFRSF4 TNFSF8 TOX TSHZ2
